Paper: PMC11890748
Source: Rummagene, which extracts columns of genes from supplementary tables. Genes are given as human symbols even where the study used another organism, and not in the table's order.

Column: 41523_2025_739_MOESM1_ESM.xlsx-Supplementary_Data_1-Supplementary_Data_1_Genes_with_coding_regions_included_in_the_panel; 41523_2025_739_MOESM1_ESM.xlsx-Supplementary_Data_2-Unnamed_4
Genes (81): KRAS ATM SPEN ERBB2 FBXW7 KMT2C PALB2 ROS1 RECQL4 PDGFRA NCOR1 CDH1 NOTCH1 AKT1 NF1 ATR APC EPHB1 KMT2A BRCA1 TBX3 ERBB3 MYH9 SMAD4 CTCF SF3B1 FANCD2 ALK ARID1A TAF1 CREBBP FOXA1 FLT4 NSD1 CBFB MAP3K1 NOTCH2 PIK3CA KMT2D ERBB4 BAP1 LRP1B AXL EGFR MSH6 GATA3 GATA1 ARID2 NPM1 PREX2 AMER1 AKAP9 TSC2 PIK3R1 AR FGFR2 EP300 USP9X MEN1 ATRX ESR1 MTOR RUNX1 TET1 RB1 CCND1 CSF1R PTEN SMARCA4 MAP2K4 SETD2 PDE4DIP HNF1A FAT1 TP53 PIK3CG FAT3 BRCA2 PTPRD UBR5 PRDM1

Column: 41523_2025_739_MOESM1_ESM.xlsx-Supplementary_Data_7-Unnamed_15
Genes (19): TP53 PTEN MYH9 CDH1 CREBBP KMT2C AXL MSH6 TSC2 FANCD2 PIK3CA MTOR SMAD4 ERBB3 GATA1 GATA3 ESR1 PDE4DIP ARID1A
